Paper: PMC5808079
Gene lists read by software from the paper's tables and supplementary files (Rummagene). Names were converted to human gene symbols, whatever the organism studied; row order is not kept.

Column: onc2017365a.nxml--Names
Caption: as previously described.14 Primers and probes sequences used in this study are summarized in **Table 1**  Primers and probes sequencesBDNFNeurotensinNTSR1NTSR2TrkB-FLBCL2HPRT
Genes (5): BCL2 BDNF HPRT1 NTSR1 NTSR2
